Gene lists read by software from the paper's tables and supplementary files (Rummagene). Names were converted to human gene symbols, whatever the organism studied; row order is not kept.

Genes (10): ACAA1 ADAM8 CD63 EIF2S2 FCAR GLIPR1 IRAG2 PSME1 SPRR3 WIF1
Column: v1.xml-TABLE_1-Biomarkers

Genes (226): ACAA1 ACP3 ACP6 ACY3 ADAM15 ADAM8 ADGRE1 ADGRE3 AFAP1L1 AMIGO2 AP3B1 APIP ATF1 BACE1 BAIAP2 BCL2L15 BMP6 BSG C1QTNF6 C4BPB C8orf34 C9orf40 CALCOCO1 CALCOCO2 CALML4 CASP4 CBLN4 CC2D1A CCAR1 CCL11 CCL8 CCN4 CD101 CD226 CD244 CD33 CD5 CD63 CEACAM21 CEACAM3 CEMIP2 CHCHD6 CLEC12A CLEC4A CLEC4D CLEC5A CLEC7A CNP CNPY4 COMT CRACR2A CRADD CRYZL1 CSF1 CSF2RB CSF3R CTH CTSF CXCL17 CXCL8 DAPK2 DCPS DCTN4 DDX39A DNAJA4 DNM1 DNMBP DPEP2 DPY30 DTX3 DUT EIF2S2 EML4 ENPP1 ERBB4 EREG ERP44 EVA1C FBXO28 FCAR FGF5 FHIT FKBP5 FMNL1 FSTL1 FYCO1 GALNT3 GFER GFRA1 GLIPR1 GLRX2 GPC1 GZMA GZMB GZMH HBEGF HGF HS6ST2 ICA1 IDUA IFI30 IFNGR2 IFNL4 IGF1R IKBKG IL17A IL18 IL18R1 IL1A IL1B IL2 INPP1 IRAG2 ITGB6 KHK KYAT1 KYNU LAYN LMOD1 LPO LRRC25 LRRN1 LY75 MAD1L1 MAG MAP2K6 MAPKAPK2 MECR MELTF METAP1D MME MMP10 MORC3 MUC20 NACC1 NAGK NCAN NFU1 NIT1 NOS1 NOS2 NPM1 NRTN NUB1 OBP2B OSM PARP1 PCBP2 PGLYRP3 PGM2 PLA2G10 PRELP PRKAB1 PRKAR2A PRRC1 PRTG PSIP1 PSME1 PSTPIP1 PTP4A3 PTPN14 PYDC1 RAB2B RANBP2 RBFOX3 RBKS RC3H1 RFC4 RGS8 RIGI RNF149 RNF41 RPH3A S100A13 SCG2 SEL1L SERPINB5 SETMAR SEZ6L2 SH3PXD2B SIGLEC10 SIGLEC6 SIGLEC7 SIGLEC9 SLA2 SLMAP SMAD3 SMARCA4 SMPD1 SMURF1 SPRR3 STX8 SUMO1 SWAP70 TAX1BP1 TCERG1 TGFB1 TIMP2 TLR1 TLR4 TNFRSF10B TNFRSF11B TNFRSF13B TNFSF12 TNFSF14 TNIP1 TP53 TPR TRIAP1 TRIM25 TRIP11 TSC22D3 UBAC1 UBE2Z UBL4A UBOX5 USP8 VAV3 VEGFA VNN2 VWA1 WFDC3 WIF1 ZC3H12A ZC3H12D ZER1
Column: JRE-61-978-s002.docx-0-Unnamed_0

Paper: PMC13703785
